Paper: PMC9421182
Source: Rummagene, which extracts columns of genes from supplementary tables. Genes are given as human symbols even where the study used another organism, and not in the table's order.

Column: mmc2.xlsx-Sheet1-Unnamed_3
Caption: Supplementary data 2
Genes (343): ZC3H12A, RAF1, ANG, SMAD7, RAP2A, CARD10, MYBL2, MMP11, ARID3B, EGFR, ELN, ERBB2, YAP1, TMED7, KLK10, CERS2, TIAM1, KPNB1, SRSF1, NKD1, TERT, AGO1, MAPK9, RUNX3, COL1A2, NR2E1, KAT2B, CYP19A1, WNT3A, PTEN, FOXO3, GLS2, CDK6, FOXA1, GSK3B, CCND1, KDR, MGST2, FGF2, BCAR1, BCL2, ARL2, SYK, TGFBR2, TNFAIP3, TCL1A, CBX7, MAP3K10, MAP2K6, IFNG, RPS6KA4, NTRK3, ATG16L1, MAPK14, FOS, APP, COPS8, ARHGDIA, PIM1, NRP1, NCSTN, AKT1, ZBTB7A, ZYX, ZBTB4, TIMP3, CSNK2A1, HDGF, MAP7, SOX7, LATS2, STARD13, SMAD5, HIPK3, IGF1R, LIN28A, IL13, WNT4, PLAG1, CXCL8, MTTP, RND3, MCAM, BRCA1, MYB, MYH9, HAX1, XIAP, VEGFA, PTGS2, POSTN, LIFR, NOB1, RHOC, RECK, NAIF1, PIK3R3, RASSF1, BMI1, DAB2, AKT3, H2AC7, TGFBR1, FGFR1, PDGFRB, SMAD1, SNAI1, FOXO1, CHEK1, ITGB8, SERPINH1, NR4A3, HDAC5, CYLD, AP3B1, ABCC1, COL3A1, AKT2, SPARC, ETS1, CCND2, COL4A2, EDN1, TP53INP1, CREB1, SPP1, ERBB3, MMP2, SOX5, ARID3A, DICER1, ZNRF3, NLN, XRN2, CAMKK2, CHUK, PHLPP2, CDS2, ELAVL1, BACE1, P4HA1, TIMP2, HK2, CD274, GATA6, WEE1, LOX, BRD4, BDNF, SRR, SIX2, RUNX2, STAU1, BCL2L12, IGF2BP3, SP1, CASP2, MYC, MMP3, ELF4, ERCC1, CCND3, BAK1, RBL2, REST, BCL2L11, CASP3, ATM, MYOCD, THBS1, CCNE1, ACAT1, TNFAIP8, DLL4, NFIA, CXCL2, SLC6A4, VSNL1, NF1, NR5A2, SMAD2, GALNT14, E2F1, CLDN2, SLC2A4, BID, RARB, HMGA1, BCL2L1, GAB2, FAS, MFN2, FBN1, BCL10, FN1, CASP7, AXIN2, ADORA2A, ACVR2A, NOX4, SIRPA, MTHFD1, TGFBI, HDAC4, ULK1, CUL4A, COL4A1, KLK6, RNF2, GLI1, MTOR, RAP1B, APC, EIF4EBP1, H3C4, SIRT7, SOCS5, IL10, FSCN1, CLEC5A, PKM, ONECUT2, CD9, MAPK1, PBX3, MYLIP, TM4SF1, CDH1, JAK2, CCNG1, SLC2A3, RPS6KB1, TNFRSF10B, RICTOR, LFNG, UBE2I, DYRK1B, GDNF, COPS6, PRKAA1, IGF2BP1, HES1, CHMP2B, COL5A2, MBNL3, NOTCH2, DRD2, ARID4B, STK11, MCL1, GALNT4, DYRK2, PIK3CG, BIRC5, PRDM1, MAP2K1, PRDM4, METTL13, FASN, E2F3, PPARA, IL6, DKK1, PPM1D, PDCD4, RAB11FIP1, RAB34, SOX6, GRB2, TP53, NOTCH1, CDX2, ACVR1C, HGF, TFAP2A, GPS1, UGT2B17, FGF1, CDKN2A, CCL7, UNG, KPNA4, ABL2, PDCD10, TUSC2, SRF, MBNL1, SMO, SMAD4, OPRM1, KLF17, CXCR4, TAB1, ATG5, CDKN1A, CADM1, NLK, UHRF1, TP73, IL12B, TRAF6, NCOR2, CAPRIN1, HIF1A, KRAS, PURA, EGR2, SOCS3, COL10A1, NFKBIA, RUNX1, MMP13, MSH3, CYP4Z1, NFKB1, PRTG, BMP2, KLF13, TGFA, ABCA1, ATG7, BECN1, ESRRA, ID2, RB1, GRIA2, HMGA2, VPS51, FOXP1, TUSC3, HDAC9, STAT3, ING5, WT1, ADCY9, MBNL2, STMN1, TPPP3, UGT2B15, CD34, HMGB1, SIRT1, KDM1A
